Gene lists read by software from the paper's tables and supplementary files (Rummagene). Names were converted to human gene symbols, whatever the organism studied; row order is not kept.

Genes (18): PREB, OS9, MARCHF6, DNAJA2, BCAP31, HSPH1, STUB1, HYOU1, SEC23B, MAN1A2, UBE4B, LMAN2, SEC61B, PDIA6, SEC24B, SEC23A, CRYAA, SEC24A
Column: 12967_2025_7098_MOESM1_ESM.docx-1-CASP12

Genes (18): HSPA5, STT3A, HSPA1B, DNAJB1, HSPA6, HSPA1A, HSPA8, ATF4, ATXN3, MAN1A1, DNAJA1, LMAN1, MAP3K5, HSP90AA1, DNAJB2, NFE2L2, HSPA1L, HSP90AB1
Column: 12967_2025_7098_MOESM1_ESM.docx-1-ERO1A

Genes (18): SEC13, UBE2D3, SSR1, SKP1, UBE2D1, SSR3, RRBP1, TRAF2, DNAJC1, HSP90B1, SEC62, UBE2D2, RPN2, RPN1, SEL1L, SSR4, SIL1, SSR2
Column: 12967_2025_7098_MOESM1_ESM.docx-1-RNF5

Genes (18): SVIP, FBXO2, PDIA3, TRAM1, PPP1R15A, AMFR, UBXN4, UBQLN1, DNAJC5G, SEC61A1, GANAB, SEC61G, SEC31B, UBQLN2, ERLEC1, ATF6, HSPBP1, FBXO6
Column: 12967_2025_7098_MOESM1_ESM.docx-1-SEC31A

Genes (18): UGGT1, UBQLN4, OSTC, RAD23A, MAPK8, BAG1, RAD23B, MAP2K7, ERO1B, MAPK10, BAK1, SAR1A, MAPK9, BCL2, DNAJC3, MAN1C1, BAX, NSFL1C
Column: 12967_2025_7098_MOESM1_ESM.docx-1-PRKCSH

Genes (18): ATXN3L, EIF2AK3, CAPN2, HERPUD1, RNF185, PLAA, SEC24C, SYVN1, CUL1, PDIA4, EDEM1, RBX1, BAG2, DNAJC5B, DERL3, MAGT1, SEC24D, MBTPS1
Column: 12967_2025_7098_MOESM1_ESM.docx-1-CAPN1

Genes (18): HSPA4L, DDOST, DDIT3, UBXN2A, CKAP4, DAD1, TRAM1L1, SEC63, UBE2J2, ATF6B, CRYAA, CRYAB, MAN1B1, EIF2S1, KRTCAP2, ERN1, STT3B, MMP24-AS1-EDEM2
Column: 12967_2025_7098_MOESM1_ESM.docx-1-ERP29

Genes (18): DNAJB12, DNAJC10, NPLOC4, PRKN, EDEM2, UBE2D4, DERL2, UGGT2, SAR1B, YOD1, UBE2J1, DNAJB11, UBXN1, SELENOS, SEC61A2, NGLY1, MBTPS2, UBQLN3
Column: 12967_2025_7098_MOESM1_ESM.docx-1-P4HB

Genes (18): TMEM258, CANX, CALR, LMAN1L, SEL1L2, EDEM3, UFD1, TXNDC5, XBP1, MOGS, UBE2G2, DERL1, UBXN8, UBXN6, VCP, TUSC3, DNAJC5, WFS1
Column: 12967_2025_7098_MOESM1_ESM.docx-1-UBE2G1

Paper: PMC12538736
